Paper: PMC9659154
Source: Rummagene, which extracts columns of genes from supplementary tables. Genes are given as human symbols even where the study used another organism, and not in the table's order.

Column: cancers-14-05302.nxml--Subtype
Caption: The many different CAF subtypes identified are summarised with their associated markers in **Table 1**  CAF subtypes with their associated markers and locationspanCAFPDPNVimDCNmyCAFCTGFCOL1A1pSMADLRRC15POSTNiCAFIL11LIFPDGFRCXCL1CXCL2Ly6CpSTAT3ApoDCXCL12apCAFCD74SLPISAA3S100A4 (FSP1)meCAFCRABP2Lineage
Genes (15): CCN2 CD74 COL1A1 CRABP2 CXCL1 CXCL12 CXCL2 DCN IL11 LIF LRRC15 PDGFRB PDPN POSTN SLPI
